Paper: PMC11564001
Gene lists read by software from the paper's tables and supplementary files (Rummagene). Names were converted to human gene symbols, whatever the organism studied; row order is not kept.

Column: mmc3.xlsx-NPs-Compounds-Genes-Table_3_Relation_between_compounds_and_NPs_with_genes_related_to_Parkinson_s_disease
Genes (13): DDC DRD3 GSTA4 GSTM1 GSTP1 MAOA MAOB NOS1 NQO1 S100B SLC18A2 SLC6A3 SOD1

Column: mmc11.xlsx-Qualified_compound-gene-Table_11_Relations_between_qualified_compounds_and_Parkinson_s_disease-related_genes
Genes (8): DDC GSTA4 GSTM1 GSTP1 MAOA MAOB SLC18A2 SLC6A3
